Gene lists read by software from the paper's tables and supplementary files (Rummagene). Names were converted to human gene symbols, whatever the organism studied; row order is not kept.

Genes (11): CD14, TNS1, IGF1, PPP1R1B, TIMP3, ANXA5, TSC22D3, PAH, ALDH1A1, FMO2, CP
Column: elife-67776-fig2-data2.xls-DBA_duct_cluster_1_vs_all-Unnamed_4
Caption: IPA results suggested an enrichment in molecules regulating Calcium Transport I (Figure 2D and **Figure 2—source data 2**)  Ingenuity pathways analysis results for all DBA+ duct clusters

Genes (7): SPP1, APOE, CCND1, ADAMTS1, OAT, ALDOC, HES1
Column: elife-67776-fig2-data2.xls-DBA_cluster_2_vs_all-Unnamed_4
Caption: IPA results suggested an enrichment in molecules regulating Calcium Transport I (Figure 2D and **Figure 2—source data 2**)  Ingenuity pathways analysis results for all DBA+ duct clusters

Genes (719): KCNE2, MBD2, MED15, CYP2C9, SFRP4, BMP2, AGAP2, KLF9, PITX1, ETV3, CDKN2D, MSGN1, MXI1, NUMB, PPM1D, ZMIZ2, UBA1, CREB3L1, CXXC4, MYC, SOD1, ETV5, IL5, HMOX1, CYB5R4, INS, NR3C2, MET, NT5E, ISX, SP1, C1QBP, HOXC9, FERD3L, S100P, NASP, CIC, PES1, REL, LAMC1, POSTN, LMX1A, PLAC1, PPP1R15A, CCND1, ARHGEF1, CCN2, BMP4, KDM8, SLC20A2, NF1, HOXA10, MAML2, JUN, NDUFAF3, SMAD4, CX3CL1, IKBKB, MFSD2A, CCNDBP1, GDF15, BICC1, PKM, CAMK2N2, CTBP2, JUNB, CSF2, HEXIM1, SERTAD1, KLF10, FANCF, ATP8A2, OSBPL8, RC3H1, CSNK2A1, ESRRA, MCL1, RAPGEF4, JARID2, GSK3B, HTATIP2, LGR5, WWOX, USF2, EPHX2, VGLL3, HSPA9, FGF8, KLF4, IL1A, ACTN4, GLI1, PRDX2, MEF2D, FN1, HRAS, CD44, DIRAS3, TACSTD2, SLC25A13, RB1CC1, CREB3L4, SPEN, EN1, HNRNPAB, MGAT4A, EIF4H, RELA, FGF1, MFGE8, ARNT, SNIP1, ARHGAP31, NAE1, ZNF613, MYOC, VCAN, GABBR1, AKAP12, VDR, KLHL2, VCAM1, ITGA5, RRAD, CSF1, TWSG1, ZIC1, CAPN3, SETD7, AHR, APBB1, F2, USF1, RLN2, PTPN2, ZFHX3, XRCC6, EGFL7, GOPC, CCND3, SOX9, RBPJL, IRF1, PTHLH, PARP1, UBE2D3, NFATC1, BAD, RNF187, NR1H3, PRMT2, AFM, DGKZ, CINP, TMSB4X, GPI, E2F8, CEL, CFH, MXD3, MCF2, CFTR, KHDRBS1, GH1, ZNF202, FOXF1, HOXB9, NR1H2, RASSF1, PSMD14, MIF, RASSF7, ESR2, AKT1, ZIC2, ECT2, PRNP, TNIK, SIX3, POU5F1, AP2B1, IRF2, TP63, LCAT, RBM15, FOS, FFAR3, AEBP1, LMO4, RRP1B, GTPBP4, RDH16, BEX2, FANCE, DAPK3, SRGAP1, CDH2, SULF2, DYRK1B, SOD2, AK1, ADRA1B, SPI1, KDM5B, SP2, RECK, CCL2, HRG, C5, MAP3K12, LMNB1, PAK1, NAB2, AR, PHIP, KRAS, DNM2, CTNNB1, RAF1, WSB1, NKX2-1, SMAD6, SMAD3, DDX3X, FLI1, YBX3, RAC1, LTBP4, CEBPB, ATP8B1, TCF4, BRMS1, ALPL, TFCP2, BSG, THRAP3, PER2, CDC27, KRT10, TP53, PRL, PTH1R, ADORA3, RPRD1B, GNAQ, PSMB11, RND3, HDAC1, PECAM1, PADI2, FZD5, CDH13, DNAJA4, PLCG1, ZEB2, RALGDS, CXCR4, U2AF2, RNMT, CDCA4, DAB2, DAXX, THBS2, GAL, DLL3, GTF2I, FLOT1, FANCL, KLF2, GAST, MED13, F2R, ADRB2, CDK20, IQGAP1, KCNJ12, TSC2, NCOR1, SRSF3, GPBAR1, FGF19, FGFR3, MAP2K4, IHH, SIAH2, HES1, PER1, ATAD2, GLIS2, MAPT, ZMIZ1, TNF, HGF, ALYREF, KCNIP3, NR4A1, STK3, TLCD3A, PAK4, MIB1, PLAC8, FGF2, ATP5IF1, NRG1, TTYH1, GJA1, ILKAP, TGFB2, HDAC5, LIF, YY1, ERFE, CGA, PTPRC, RCE1, ING2, ACOX1, HBP1, GPD1, DPH1, POU3F2, CASR, SP7, FHL2, NFYA, SOX1, HNRNPU, EGF, ROCK1, APOC1, PPP1R1B, URGCP, TBX3, TOX, DTX1, PLN, RTN4R, ADCY2, FOXM1, PRKCE, DKK1, ORAI3, MAPK1, IFNG, CXCR1, DES, SNW1, NHERF2, TOB2, CAMKK2, RET, HNF1A, ADAM17, EXT1, ANKH, NTRK2, DKK2, LDLR, ARF1, EPAS1, MDK, MAP2K5, PGR, G3BP1, CTNNBIP1, RAX, S100A12, SREBF1, RPTOR, PPARGC1B, PIM2, NTF4, SRC, RBCK1, SPIB, MPZ, HNF4A, CLEC10A, MAOA, SEPTIN9, AXIN1, IL11, WNT7B, BCL3, GAPDH, RUNX2, GPC3, KIF1B, DUSP5, CCDC80, PLB1, ARHGEF2, TRPM8, MBD3, PLK1, PRKCA, SPZ1, BRD4, DHH, IL4, KLF8, ATE1, TOB1, CDKN1C, POU2F2, INSIG1, ZYX, PORCN, MSX2, NFKB1, SCAP, ITGAL, MAPK14, NR3C1, RAP1GAP, ERBB2, WNT5B, CCNT1, OGT, ETS1, RBL1, YWHAB, IGFBP7, HOXA11, CHUK, GHR, ARAF, CCN4, C3, H1-2, HPGDS, ABL1, PAX4, MAPK8, PRKACA, PMS2, OGA, BMP6, LEP, CCR2, MLH1, SULF1, TP73, SIN3B, BCL2, HOXA9, PRKCD, TGFBR2, MUC4, EGLN1, HIF1A, CUZD1, FBXO4, SMARCB1, WNT3A, WT1, WNT1, IDH2, PSEN1, EIF4E, PDX1, XPO1, MAP2K1, RPA1, CBFA2T2, PTK2, ADRA2B, ENPP1, MSH2, IFRD1, SCARB1, LNX2, DHX9, TWIST1, GNA15, FNDC5, GON4L, MAP3K1, RAC3, RBBP8, NMNAT1, HMGA1, NCK1, MST1R, PTTG1IP, PRDM5, WNK4, GNA11, STAT5A, HIC1, IL33, SOX11, NR2E1, SMAD7, PDLIM2, PTEN, TRAF4, GALR1, HTT, GPC6, MTPN, FGFR1, MAML1, ESRRG, ARID4B, CCDC62, PCDH11Y, JAG2, RBPJ, MEMO1, TAF4, RORA, ABCC8, FMR1, CTSG, AKIRIN2, GIP, PDE3A, PXN, UBTF, NRG2, FGFR2, FUS, TRPC3, SAV1, IL1B, FZR1, MEX3A, CEBPA, PPARA, BMP10, CNTF, SLC39A4, SRY, PRKCH, IQGAP2, GHRHR, EIF3I, PPARD, ATP2A2, CALCOCO1, EDN3, PHC1, ZBTB16, OSM, SREBF2, AKR1B1, CLDN2, PDLIM7, MSI1, IFI16, VEGFA, BANP, GDF2, DGCR8, APP, ACVR2A, FBXO31, FOXO1, PTPRU, REM2, IRS1, APOE, IL17A, NCOA3, FANCG, IFITM3, VWF, UBR5, PIWIL2, TMEM8B, IL10RA, ZNF652, TFF2, MGAT3, STC1, IKBKE, KAT5, WWTR1, FANCA, DDX17, CSNK2B, MAPK3, WNT5A, EIF2B1, SFRP1, AHNAK, PRAG1, IL6, RUNX3, TFRC, NR5A2, PMP22, KRIT1, PPP1CA, MAPK7, LEF1, COX4I1, IL2, NIBAN2, MCF2L, BCAR3, NSD3, BACH1, CISH, PINK1, ABCB4, SRPK2, PPARG, THRB, BMPR2, CAPNS1, SHH, HMGA2, RARA, NQO2, ARID4A, RUVBL2, S1PR1, BPIFB1, VENTX, XRCC5, MAT2B, PTOV1, HEPH, CTNNAL1, CERT1, ITGB4, LIMA1, LIPE, NOP58, CACNA1C, HOXA4, RXRA, FOXO3, MAML3, PPP5C, PIN1, ITGB1, CSF3, NOTCH1, APC, GNAI3, POU2F1, PML, MXD4, NDUFA13, TGFB1, SYK, FZD7, SHCBP1, CCDC88C, SRA1, CDC25B, STAP2, BCLAF1, DNAJB4, PTPRF, AIF1, HNRNPR, ANGPT1, LIMS1, EWSR1, CCND2, JMJD6, JAG1, CDH16, PLSCR1, SNRK, BCAR1, TCF7L2, ATF2, MUCL1, PTH, PSAP, KLF11, STK11, TNFRSF11A, DACT3, VTCN1, FANCC, CEBPD, OLA1, MST1, FOXO4, AGT, STAR, EP300, VEGFD, VIP, ITGB8, CEBPZ, NR2C2, IL1RN, SCX, CLEC1B, YAP1, ESR1, GAS7, ACTB, EIF4A3, TEX11, PRKCG, STX2, HDAC7, GATA6, GLI2, TERT, HDAC3, CRYAB, JUND, PRKDC, NFKBIA, PIK3R1, EN2, DNAJB6, RBM14, HES7, RPLP0
Column: elife-67776-fig2-data3.xls-DBA_duct_cluster_0_vs_all-2000-2020_QIAGEN_All_rights_reserved
Caption: pancreas (Figure 2A–D, Figure 1—figure supplement 1D, E, Scheme 1, and Figure 2—source data 1–**3**)  Ingenuity pathways analysis upstream regulator analysis results for all DBA+ duct clusters

Genes (253): SMPD3, IFNG, ERCC4, BUD23, RASGRF1, LEPROT, NCF1, NR3C2, CSF3R, IL1RAP, GDF2, SNED1, WT1, CDH11, LY86, IGFALS, LEP, EN1, MYB, TAF5, IL4R, POU2F1, ESR1, HSD11B2, CDO1, PRKAA1, JUN, GHSR, IGFBP5, IRF3, DNASE2, NR3C1, HOXA5, ZFPM1, RIMS2, TWIST1, HNF4A, SERPINB2, CTNNB1, ELAVL1, LRP5, RARA, NFAT5, NOCT, SFN, KDM6A, KCNN4, LATS1, DTX1, VEGFD, PTX3, SIRT1, GSX2, CYP1A1, RXRG, SPRY1, CD80, PTS, SLCO1C1, HMGA1, GRHL2, CYTL1, TGFB1, SLC6A3, CDK5, NOS2, GDF15, SRF, GNB2, SHH, IGFBP1, ITPRID2, IL17F, GNA15, IL13, FOXO4, RXRB, SOD1, SLC39A14, NEU3, SNTA1, S100A8, EDN1, S1PR1, KMT5B, CHUK, ALDH1A2, SMARCA4, SPR, NKX2-1, SOCS2, MBD5, PTH, E2F3, GHRH, PPARG, SOX2, BMPR2, S100A9, TP53, PLA2G4A, MARK2, ADGRG1, PPARGC1A, GRIP1, RBP1, TNF, BDNF, CEBPD, OGA, LBP, ITGA11, HEPH, NFE2, TAF1, ROR1, LEPROTL1, ELF3, CHRNA7, ERBB3, NFKBIA, HOXA13, ADORA2A, HOXA9, IKBKG, DIO3, IGFBP3, HRG, PCSK1, ESRRB, HOXC9, HSPG2, SP100, LIPE, FTO, TNFRSF11B, KITLG, RIOX1, AGT, ACKR3, MEX3C, LLGL2, TNFRSF10A, TAF10, TGFB3, CALCA, PIKFYVE, SGTA, PDX1, TGM2, SIAH2, CEBPA, FBN1, FGF10, ZMPSTE24, ESRRA, AFF1, PCBD1, HRAS, CDK5R1, FOXH1, PSMD4, HMOX1, PTP4A1, HGF, TNFSF9, B3GNT2, NR1I2, ARG1, CEBPB, CLDN7, AR, NCSTN, TIMP1, IFT88, ABCA7, CDC73, APP, CCN2, TPM3, SUMO2, MYOD1, GLI1, WNT1, SFTPD, GPX6, MTPN, FOXO3, ZNF366, YWHAZ, MKNK1, CYP27B1, S1PR3, STAT1, SLC13A1, GTF2B, TERF2IP, GRB10, PRL, CSF3, DRD2, HSF1, TUBB3, HNF1B, POR, IGF1R, CYP2E1, CITED1, PKD1, ERCC3, MGP, MYD88, AGPAT1, TGFBR3, SETD2, AHR, BARX2, IGFBP4, RACGAP1, LEPR, DHTKD1, FZD5, ACO1, TPH2, ZBTB16, ERCC1, ZXDC, FOXO1, DYRK1B, TGFB1I1, ARTN, IKBKB, SCP2, KNG1, SELP, OSM, IL1A, HNF1A, NPY2R, IL1B, NOSTRIN, GNE, PTPRS, ITGA2, SCX, CDON, EPHA4, PKIA, CX3CR1, IFRD1, CXCL12, LY6E, ACOX1
Column: elife-67776-fig2-data3.xls-DBA_duct_cluster_1_vs_all-2000-2020_QIAGEN_All_rights_reserved
Caption: pancreas (Figure 2A–D, Figure 1—figure supplement 1D, E, Scheme 1, and Figure 2—source data 1–**3**)  Ingenuity pathways analysis upstream regulator analysis results for all DBA+ duct clusters

Genes (865): MAPK8, ITGAL, KDM3A, HIF1A, JUNB, GATA4, SP4, CAMK2N2, MAOA, PTTG1IP, RC3H1, AGTR1, CCNDBP1, DES, DHH, GAST, PDGFB, CEL, NOP58, HNF1A, DMP1, MEN1, AVP, FOXO1, YAP1, FGFR3, AKT1, FLOT1, PLCG1, ASXL1, PHB1, TGFBR2, SCX, PRKCG, MTPN, APC, ESRRA, CSF2, EN1, DPH1, ALDH1A2, CSF1R, TMEM8B, PRKDC, SPZ1, NDRG1, BMPR2, OLA1, PRKAR1A, MBD2, PIK3CA, F7, RBBP8, CEBPA, NCK1, KNG1, SRGAP1, CREB3L1, CIC, SRSF2, PROCR, EGR1, NFATC1, SMYD1, SLC13A1, ESR1, ATF2, AKAP12, PIK3R1, IFI16, TCF4, IGFBP5, CBFA2T2, NR4A1, C3, PPM1D, POLR2A, ARHGEF1, SIX3, NR1H4, FBXO32, LEF1, GHR, EDN3, SOX1, MAP3K5, PRKCE, FGFR1, AR, AFM, TFF2, CHUK, ETS2, TEX11, RALGDS, APOC1, TAF6, SLPI, TRAF4, TOB1, XPO1, SETD7, ARF1, ATOH1, E2F2, KLF4, CTNNBIP1, UBTF, RPLP0, ZIC1, PER2, IFITM3, SOX17, PLAT, IL6ST, PECAM1, SBDS, ITGB2, FZD5, IHH, LPIN1, RBL1, NTF4, GABBR1, PRKCI, RDH16, USF2, U2AF2, FANCF, LDLR, PPP1CA, GDF2, CNR2, LMX1B, SNRK, WNT5B, TAF4, SAA1, STAP2, ILKAP, TCF7, HOXA4, EIF2S1, FANCC, FECH, H2AZ1, SHCBP1, GLI3, MSI1, IGF1, SRA1, GRP, GPC3, BSCL2, NR3C2, VWF, EPAS1, CD44, MITF, FNDC5, ATE1, PINK1, S100P, CCN1, RRP1B, BEX2, UBA1, SIRT1, ROCK2, AZGP1, NTRK2, ETV4, IGFBP2, APP, ELF4, IL10RA, HNRNPAB, RB1CC1, ITGAM, FANCA, ZFHX3, CYP27A1, PITX1, MAPK12, ING1, AGAP2, NF1, MAP2K1, CYP19A1, PDX1, ACTN4, CCN2, HDAC5, RPRD1B, FBXO31, ADCY2, CX3CL1, NPC1, PTHLH, ADRA1B, LMX1A, SULF1, NRG1, TFCP2, CETP, KIF1B, FUS, FGFR2, ZFP36, PTTG1, MST1R, ACVR1C, ESRRG, GAPDH, HDAC6, A2M, MBD1, PCDH11Y, MGP, NAE1, PPP1R15A, AHR, ADM, CYP1A2, APOB, TMSB4X, IFNG, SFRP4, EIF3E, HOXB13, KDM3B, ITGB8, STX2, TP63, GIP, NCSTN, JMJD6, GLI2, DDX3X, FOXF1, FGF1, CCND1, GPER1, S100A12, WNT1, CDC25B, INPP5D, PSAP, ELK1, POU2AF1, RUNX3, HTATIP2, GTPBP4, SMAD1, SMARCA4, IGFBP7, SRSF3, PPP1R1B, NDUFAF3, MSC, CXCR1, ENPP1, PTCH1, ZMIZ1, PHIP, TWIST2, ARHGEF2, PTPN2, HRAS, BAG1, CTSB, MSX2, ZEB2, BICC1, VEGFA, TP73, HOXC9, NR3C1, GPD1, MYB, SPI1, ROR2, GCG, PLN, GJA1, MIB1, GRN, NDUFA13, DIRAS3, CERT1, YWHAB, THBS2, ARID1A, MET, FGF9, PRKD1, IL11, CLEC1B, KLF8, ECT2, ADA, BAD, PER1, RIGI, HIC1, IL6, PLSCR1, KCNJ12, MAML3, CTNNB1, SLC9A3, EGF, MSGN1, MAPK14, DLL3, CYP27B1, UBR5, NFYA, MEMO1, FERD3L, DNAJB6, PIM2, HBEGF, DGCR8, SOD1, IKZF1, RNF187, FOS, USF1, ADAM17, AEBP1, CCND2, HSPA9, NFIX, MED15, SNW1, FZR1, FBXO4, CIITA, ROCK1, MED13, MAP2K4, TWIST1, IL1B, PMP22, DNAJA4, KCNIP3, CSNK2A1, IQGAP1, TOB2, PTOV1, SULF2, TRPC1, BCAR3, NGFR, E2F1, GNAS, KRT10, BPIFB1, GLIS2, HES7, CCND3, ANKH, PPARG, KLHL2, MAPK8IP1, KAT2A, NR2E1, PTH1R, TSC22D3, ALOX5, SKP2, BECN1, REM2, CAMKK2, FGF19, SCARB1, TNFSF11, HRG, ITGB4, MDM2, LCAT, NHERF2, PPARA, NRG2, GPBAR1, GHRHR, TACSTD2, FANCE, RASSF7, PSEN1, PRKN, CGA, APOA1, UBE2D3, IL2, CRTC2, HMGB2, PPARD, CYP1B1, ZBTB48, NSD3, XRCC5, FANCL, MFGE8, RNF31, PKM, SOCS3, PRKCB, PRKCA, ETS1, POU2F1, CTSG, ADRB2, CLDN2, XDH, FOLR1, GDF15, MAPK1, FLI1, NOTCH4, IQGAP2, SREBF2, RAPGEF3, CDH2, SSB, FOSB, COL18A1, FOSL2, MCF2, STK11, RPS6KB1, TTYH1, CXXC4, ERBB4, GTF2I, SMAD6, RAC3, HOXA10, AKIRIN2, IL33, SNIP1, IRF1, PRMT1, RELB, HNF4A, RECK, ZMIZ2, BTG2, FHL2, RXRA, ARAF, GALR1, EIF4H, MFSD2A, ETV5, BMP2, FFAR3, CD2, STAT1, CDC27, TNFRSF11B, MSH2, H1-2, SP7, NME1, AIF1, JAG2, GNA14, NUMB, SREBF1, OSBPL8, KL, ID1, FGF2, APOE, EPCAM, HTT, DYRK1A, TNFSF13B, SUMO1, HBP1, TNIK, TFPI2, APBB1, TBX21, ACSL4, S100A8, TYROBP, PGR, IRS2, ATP2A2, BCAR1, VGLL3, IGF2, NRIP1, STK3, CSNK2B, CCDC88C, PDLIM7, OGA, MEF2D, DTX1, EN2, POU5F1, KLF5, SERPINF1, SST, CALCOCO1, E2F8, PTPRC, MAT2B, TREM1, CRYAB, CXCR4, OSM, MMP2, LMO4, CBFB, ALYREF, HLX, CDK20, MAP2K6, AHNAK, KLF9, SMO, UBE2I, CCDC62, LIN28A, PLAU, HDAC7, DACT3, MBD3, PRKG1, DAXX, ILK, PPP5C, NPY, ZBTB17, SHH, NF2, SNAI2, BSG, ABL1, POSTN, NFKB1, AXIN1, DHX9, IFRD1, CCNT1, RELA, PPP3CA, ARRB1, WDR5, PPP2CA, SMARCA2, RASSF1, PTPN6, HOXC8, TNF, PDLIM2, PCGF2, DGKZ, LIF, URGCP, DYRK1B, PRKCZ, PLAUR, S100A6, CDH13, MTA1, HGF, FGF7, VENTX, TERT, PRDX2, SMARCB1, STAR, HES1, XRCC6, DDX17, P2RY2, VEGFD, WNT4, NQO2, DICER1, EWSR1, NCOA3, HNRNPU, TGFBR1, DLL4, SUB1, JUN, MAPK3, SRPK2, RETN, TXNIP, STK40, SFRP1, CAPNS1, TCF7L2, MUCL1, NFKB2, HDAC3, MCL1, ABCA1, BTRC, NFIC, PTPRU, PES1, AGER, ICAM1, PTK2, EIF2B1, INS, MLH1, PRKACA, BCLAF1, CCN3, SAV1, FOSL1, CCL2, MAP2K5, EGLN1, ACKR3, DLL1, MAML1, CSF1, NT5E, CTNNAL1, PAX5, CCDC80, IL15, NR0B2, ATM, GLI1, CDKN1C, NODAL, LCN2, PMS2, MGAT3, MAP3K1, FGFR4, ZIC2, SP3, INSIG1, TFDP1, PLAC1, THRAP3, PEBP1, RBM15, RND3, WSB1, PDE3A, VDR, TLCD3A, CDC73, CYP2C9, MGAT4A, XIAP, HMGA2, SPHK1, LGR4, TAF4B, TF, PRNP, MMP9, MEX3A, NOG, CINP, NPPA, ITGA5, S1PR1, BCL3, CISH, DNAJB4, AKR1B1, MAPK7, ETV3, BANP, HEY1, TGM2, PIAS1, CCN4, RXRB, RHOA, SLC39A4, HDAC1, ADRA2B, ATAD2, RBM14, ACTL6A, ATIC, HOXA11, SEPTIN9, GPC6, SCAP, MAML2, THRB, BMP4, ASXL2, PORCN, ADORA2B, MYC, NQO1, SRC, NCOR2, ALPL, ACOX1, SMAD3, MYBL2, PLAC8, AREG, RBCK1, CDH16, WWTR1, NIBAN2, SIN3B, SPEN, LHCGR, BCL2L11, OLR1, ISX, NOTCH3, GHRL, PAK1, PARP1, BRD2, BRMS1, FGF8, RAPGEF4, KHDRBS1, ABCB4, DAPK3, NOTCH2, RUVBL2, GNAI3, STAT5A, PDPK1, S100A9, IL1A, DKK1, NFYB, POU2F2, PIWIL2, JARID2, EIF4EBP1, GHRH, JAG1, LGR5, RUNX2, PDGFC, JUND, NOTCH1, TRPC3, CDH1, MCF2L, BGN, ESR2, GNAQ, NASP, PSMD10, ORAI3, PXN, WT1, IL4, NFKBIA, GNAI2, HEXIM1, PTPN11, PIN1, TP53, KLF10, NFATC4, SATB2, GPI, ERBB2, ZNF202, LRP6, THPO, SP2, CEBPB, VAV1, SOX6, EIF3I, GPS2, FOXF2, FASN, MUC1, RBPJL, FANCG, GON4L, NR2C2, PRKCH, POU3F2, SP1, EIF4A3, SLC20A2, IKBKE, EPHX2, DKK2, MYOC, PTPRF, CDX1, PRL, PSMD14, EGFL7, NR4A3, ADORA3, BACH1, NR1H3, GSK3B, CTBP2, PML, FN1, C1QBP, KRAS, IL24, CREM, FZD7, PAX6, ADAM10, SPIB, TGFA, MUC4, MAVS, ING2, KRT17, MST1, PTH, CREB1, TEAD2, DAB2, VCAM1, AGT, IRS1, EXT1, RORA, GAS7, LNX2, WNT5A, RNMT, VTCN1, GDNF, SERTAD1, MAP2K7, WNT7B, RAX, PRMT2, TGFB1, PRAG1, LEP, CCR1, RRAD, RARA, GNA11, TEAD1, YBX3, DDX5, ANGPT1, G3BP1, CDC42, RAP1GAP, PPARGC1B, RBPJ
Column: elife-67776-fig2-data3.xls-DBA_duct_cluster_2_vs_all-2000-2020_QIAGEN_All_rights_reserved
Caption: pancreas (Figure 2A–D, Figure 1—figure supplement 1D, E, Scheme 1, and Figure 2—source data 1–**3**)  Ingenuity pathways analysis upstream regulator analysis results for all DBA+ duct clusters

Genes (567): CD24, JAK2, RET, MKNK1, TOPBP1, ZBTB49, FGFR1, ACKR3, CHEK2, ZFYVE16, ELP3, RAMP3, NUCLEOLIN, TP53, PRIMA1, EIF5A, RACK1, HIPK2, MYCBP, MTPN, PPP1R13L, ATP1A2, NQO1, ARG1, EGFR, NPVF, LMNA, STIM1, ANKS1A, NCOR2, NFKBIA, PRKAA1, FGF14, MRTFB, GLI1, SIX5, PIN1, RNF34, NEDD9, MET, CCT5, JUN, IL2RB, UBE2E1, MED28, PLN, HTR6, GAD1, AKT1, ELAC2, IL6ST, WDR13, KHDRBS2, RRP1B, TACR1, GSK3B, NR1H3, HIPK1, BTNL2, AR, DNAJB12, TOPORS, ESR1, NPS, UBR5, USP24, GAS2L3, FOXJ1, CERS2, PHF1, NDP, PEX2, HPGD, DNASE1L3, ITGAM, FOXN3, NR3C1, NTRK2, MTOR, OTUD6A, UBE3A, ALDH1L1, S100B, PPP1R13B, RPS6KB1, PDX1, FBXO32, CAMK2N2, NACC2, CSF1R, SNAI1, NKX2-3, CBX2, DUOX2, E2F5, GALR2, KAT5, HTT, PBRM1, FBXO25, VAV1, ARHGAP24, WNT1, AKIP1, EIF2AK2, ZKSCAN3, TSPYL2, RNF144B, RARA, EAF1, IL17RC, BRCA2, GRAP, SALL2, BCL2L12, RPL22, PLK1, PRKAG3, BCL11B, CCND2, MXD1, KRAS, UTP3, PTP4A1, UBE2V1, SUB1, OSMR, HUWE1, MYOG, PSEN1, TNF, EPGN, PCBP4, CTBP1, ZNF148, GPHB5, F2RL1, ZBTB5, STAT5B, IL5, IL10RA, MAD2L1, CLOCK, SOCS1, RPS29, PRKDC, SRD5A1, IGF1, PRL, GHRHR, ADAM10, BLNK, SREBF1, ERBB3, ITPR1, SNAI2, VCAN, SKP2, COPS8, BTK, INHA, FGF1, PPARGC1A, RAMAC, NSD2, TFF2, ULK4, GDF2, NTF4, PKD1, FKBP1A, UTS2, VEGFB, ATP7B, LETMD1, TSC2, ID4, CSF2RB, FGF2, SMARCB1, HDAC8, DMTF1, FMR1, NPY1R, FOSB, S100A3, BIRC5, SSTR3, SP1, SMARCD1, RXRA, ZBTB7A, TCF7, FGFR2, PCLAF, HNF4A, MRTFA, RNF126, MAPT, MBD2, ABL1, FOXA1, RFFL, ZFPM2, TP53INP1, MDM4, TTC5, ARHGEF28, C1QL4, ZBTB8A, JADE1, TP73, ZBTB7C, HNRNPD, TGFA, GRK2, FBXO22, FBXL12, SGPP2, DHX8, CNOT6L, CRY1, CDKN3, PNPLA8, EBF4, ETV5, SPHK2, HDAC1, ADRB3, PTEN, SOX17, PTPN11, DDX24, HOXA10, MELK, RB1, MED15, IMMT, CD53, NUMB, FOXA2, FXYD1, SIN3A, CALCR, MAPK9, DNAH5, CTU1, RAB5B, MAT1A, EIF4E, ROR2, ING3, AHR, ITK, PIM1, IKBKG, GNL3L, ZNF667, COX6A2, ATR, AGTR1, TSG101, CCDC80, TCF7L2, USP11, VDR, NKIRAS1, PGAM1, NR1I3, CARM1, MGP, EFNA4, CCR5, SUPT5H, RGS5, PAX7, OPRL1, TRPC1, MYF6, STAT6, LMNB1, ELL, SLC30A7, SPAG6, ANLN, PSMC5, RRM2B, POU5F1, BRD7, SP2, BRCA1, HES6, NAP1L1, RAE1, COMP, NFE2L2, KITLG, EXOSC10, ZNF346, ITGA6, PIK3R1, APOA4, POLR3G, UBE2M, CCNH, HNF1B, GDF11, YAP1, TCOF1, TRIM25, PTGS2, STAT5A, APC, NR1I2, JAG1, MNT, WT1, BRD2, NEDD4, CD38, MYF5, LHX1, E4F1, E2F1, HPS1, FOXG1, ZNF224, SLC29A1, UIMC1, PIAS2, KDM6A, OSM, RFX3, CCND3, RHOBTB2, ITGB4, PLCG1, PRKAA2, MMP2, FOXO3, AP2A2, FOS, FGFR3, CCNI, FGF9, MMP9, MYZAP, RNF2, PSMA2, PLIN2, SHC1, BCL2, ZFP57, USF1, HOXB4, CSF3, FUZ, SCN7A, USP42, PGR, MAP2K1, CDK2, KDM1A, IL2RA, LGALS3, CUL3, CTBP2, PDGFRA, TGFB1, TH, SCML2, GAL, EFNA3, PKNOX2, MAPK8, RCE1, GTF2I, BCAS2, ACVR2B, BDNF, MTBP, DDX17, HSPG2, RNF20, IL3, KLHL40, CTSG, NSA2, TXN, OTX2, AMER1, DCAF1, TWIST1, ETS2, THRA, NR6A1, USP29, SYMPK, NR1D1, OMG, CDK9, JAM2, PFKFB3, LEP, CBFB, TFAP2A, ING1, GON4L, NAE1, DBH, TAX1BP3, CRY2, FOXD3, SRD5A2, RUNX1, MEF2A, SMARCA4, PSMC4, EPO, RASSF3, ALKBH5, S100A9, MMP1, CDKN2A, NASP, SLC1A2, PPY, ID1, ACTL6A, TRRAP, PTK2, PTH, UBA2, IFT88, ARMC10, KLK4, CASR, KDM3B, PPP5C, KIFAP3, CGA, CALR, GMNN, HES1, TEX11, ATXN7, ANG, ADAMTS13, TFDP1, CEBPD, ERBB2, PCDH9, FGF4, EGF, KLF4, METTL8, MEF2D, PLIN3, OXTR, TTN, AQP1, HSPA9, ETV7, MLXIP, TLE1, NR4A3, ESR2, PIERCE1, CSHL1, ONECUT1, UCP1, CDK19, FOXA3, USP37, CX3CR1, MAPK1, MED1, PPARA, CGGBP1, GMNC, ADIPOR2, ACOX1, MBD3, CYB5R4, CDT1, ZMAT3, CXXC1, ARHGEF17, OAZ1, ZBTB33, TFAP4, GPHA2, MITF, SERPINB5, GPS2, ING5, SPRY2, NR4A1, MYOD1, PSMD6, SMC3, ADIPOQ, THPO, APP, ICMT, OGT, UBD, PYHIN1, BANP, HNRNPA2B1, HRAS, LRP1B, ETV4, ACER3, PSMB11, ZFHX3, CHUK, JAK1, MECOM, SMYD1, ITGAV, FKBPL, MAGEA4, PRKCE, ZDHHC7, PARP1, GIP, RASSF6, CABLES1, MUCL1, MXD4, UGCG, AXIN1, CD40, RFX1, S100A4, H2AZ1, CSF2RA, MAX, PPP3CB, NMB, POU4F3, KLF10, INSR, MLX, TP63, ANXA2, GABRG2, NFYA, REL, MAPK8IP2, CALCA, PLD2, NOC2L, RSU1, DYNLL1, PTGES3, ATF4, SOX4, CRTAP, CUL9, DDB2, MYC, CSF3R, MSTN, POLDIP3, CEBPB
Column: elife-67776-fig2-data3.xls-DBA_duct_cluster_3_vs_all-2000-2020_QIAGEN_All_rights_reserved
Caption: pancreas (Figure 2A–D, Figure 1—figure supplement 1D, E, Scheme 1, and Figure 2—source data 1–**3**)  Ingenuity pathways analysis upstream regulator analysis results for all DBA+ duct clusters

Genes (872): FOXA2, LYN, ZNF100, IGF1, RET, KLKB1, PAK2, ZNF429, RBM3, EGR1, COMMD1, PDPN, PSMB9, MAPT, NFKBIA, CXCL8, CHRNA7, TPM3, IL27RA, APP, NMNAT3, ITGBL1, MAPK9, CCND1, ITPRID2, NRG1, NR3C1, LIF, PFN1, STAT6, NKX2-3, ADRA1B, CXCR4, EIF4E, IL33, IL6ST, STAT2, BMP7, EIF2AK2, PARP9, CAMK2B, MEX3C, ERAP1, IGFALS, FGF2, ERCC3, MOG, MITF, MTPN, SNAI1, SOX2, IFNL1, LATS1, TREX1, PLEC, HSF1, TFPI2, FHIT, YY1, TLR7, DYSF, KLF3, PIWIL4, ZNF91, COPS6, ICMT, SRSF6, CASR, IL11RA, WNT3A, ELF3, GTF2B, TSC2, EGFR, PLG, SAMSN1, MYH10, IL10, TREM1, JUNB, STK40, NLRP12, SP3, SIAH2, PRKAA2, ZBP1, CNDP2, NCOA1, PIK3R1, SOD1, KMT5B, NOX1, IRF4, SP1, FZD7, CDH1, TGFB1, NOX4, SALL4, TNIP1, SLC19A1, PSMD14, NFATC2, ACOX1, IRF7, LIPE, USP21, IRF8, KRAS, AGT, DUSP10, LRRC26, RC3H1, GRIP1, DKK1, LATS2, TNFRSF8, ADAMTS18, SYK, ARRB2, IRF6, SPARC, ZNF254, LMO2, FOXO1, DOCK8, SOX18, KSR1, MACROH2A1, PKIA, IRF1, TCF4, TERF2IP, IRAK4, ZEB1, CCR2, PLAU, GATA6, INS, ST6GALNAC1, CNOT7, FOSL1, EP300, LLGL2, NXF1, RUNX1, PRKAA1, MKNK1, E2F1, TIMP4, LDLR, SLCO1C1, TGM2, XDH, BIRC3, FGFR3, N4BP1, MYOD1, GRHL2, FOSL2, TFPI, IL18, STOX1, COL9A1, MEOX2, CSF1, UTRN, KLF4, OSR2, RBPJ, ZNF528, CASZ1, RCE1, CYP2J2, VEZF1, EIF2S1, MMP12, IKBKE, PRKCQ, MLST8, MMP2, KLHL21, VCAM1, HSPA9, CCN1, RB1, CLUH, ANXA1, INSR, CD24, RPSA, AR, MAPK14, NCF1, RNF111, IRAK1, DNASE2, FASTK, SIRT1, F2, EGLN1, CDO1, TRAF3, HLA-B, IGFBP5, PTS, PSMD4, CYLD, ARTN, ELAVL1, GFI1, EFEMP2, MAX, MAP3K14, SIM1, TEAD2, ADORA2A, RUNX3, CDX2, ADRA1D, LEPROT, CD40, TERT, SMAD1, NOS2, S100A8, TBXT, S100A9, VCAN, CCN2, BIRC2, EEF2K, ADCYAP1, AMOT, FOS, GCLC, FBXO32, IRF9, EBI3, NFE2L2, SPP1, ANGPT2, PSMB10, NCOR2, DSC2, NKX2-5, CDKN1A, CIITA, S100A10, CDKN2A, APCS, CD44, THRB, MAP3K8, SELP, NHERF1, PNPT1, LRP6, BRD2, BCL10, MAPK1, JUND, IL1RN, CXXC4, PPARGC1A, IFNA2, INHA, BPIFB1, NR3C2, CLDN7, S1PR1, PSEN1, NFYA, KDR, LMNA, HOMER3, IL1B, IFI16, BMP2, KAT2B, PTPRB, GHRH, VGLL3, ZAP70, HSPA5, SOX1, IGF1R, VTN, WASF1, CTF1, ESR2, S100P, ATG7, ERCC4, SRRM1, HMGA1, PPP3CA, GMNN, IKZF2, SNCA, PRKD2, SATB1, PARPBP, MYCN, IL1A, TEAD4, MSI2, SENP7, CSF3, EIF4G2, BCL6, HOXC6, NSUN6, NEK7, DES, CALCA, STAT3, CTSG, PGR, INHBE, PSMB11, BCL2A1, SPRY4, ZNF431, PTGS2, CLTC, NRAS, ABCB4, CHUK, KDM3A, ITGB3, ATF4, HNF4A, FAM3B, SMARCB1, LY6E, FZD9, CDKL2, WARS1, POLR3G, TNFAIP3, FASLG, FGF8, SCX, IL2, RXRG, SNAI2, IL2RG, IL5, WNT1, TGFB1I1, MEX3A, IL27, LHX1, KRT18, NUDT21, STAT1, ATF7IP, TGFBR2, ROCK1, PTK2, RIOX1, MYB, FAS, ZNF43, MS4A1, SMAD3, CREBBP, SKIL, ERBB3, TAPBP, SPHK1, ITGA11, POR, ELMO1, MAPK8, IL10RA, ZFPM1, OSM, SLC25A4, HOXA13, FOXH1, E2F3, SFTPC, CCDC22, CYTL1, NPLOC4, ACKR2, BTK, ZXDC, LTBR, IFI30, HAS1, SMARCD3, IFT88, GH1, SENP5, PRKCD, IL15RA, NRXN1, MKNK2, YOD1, C1QA, PML, IFNLR1, EPSTI1, SOX7, ESR1, SFN, SRC, TRIM29, DMD, TP53, SERPIND1, CLK1, SMAD7, LY86, PROC, USP19, TNFRSF13C, IFNB1, AKT1, ACVR1, NACA, WWP1, PKD1, CRABP2, RHOJ, FGF7, HOXD10, CLEC12A, ETV5, BRCA1, CSRP3, EDN1, RARB, TICAM1, FGF10, PTEN, PELP1, IFNG, GNA14, CITED1, DNAJB6, TLR4, NFAT5, NMU, SAFB, LEP, HDAC3, NXF3, NLRP3, IGFBP2, GNAQ, HDAC11, ITGA5, GDF2, TRIB2, SPR, WT1, VANGL2, STAT4, ADAM10, SYVN1, MAP2K6, NKX3-1, IL15, NRBP2, FRS2, FICD, BNIP3L, STK11, TRAF2, MAP4K1, SRSF1, PSMB8, ECSIT, RAD51C, SNED1, KLF1, MET, MAP2K7, B3GNT2, PIK3CA, BCL2, DAB1, MNT, PPP4C, PRNP, PDX1, EGF, CCL2, PTGS1, CD40LG, SNTA1, EIF2AK3, NLRX1, ZNF366, MED13L, ERC1, ID2, PARP14, RAB27A, CLEC4G, EIF4B, HDAC7, MAP2K1, ROR1, DRD1, AMOTL2, HSPG2, PRKAG3, SQSTM1, ZBED6, EPHB1, VDR, ASCC1, TLR9, ADAM9, NR1H3, AHR, MYC, TAB1, ULBP1, PGF, CYP1A1, DEK, OSMR, CREB1, FBXW7, RARA, PAX3, STAT5B, PRKCE, CCKBR, ALDH1A2, SIRT6, ADRA1A, HIF1A, EIF3A, SASH1, FADD, PRL, TBK1, NCOA2, CEBPA, DIABLO, CX3CR1, POLDIP3, STUB1, ERG, AGTR1, DDIT3, PIK3CG, HTT, TAF10, CARD8, BUD23, SOX4, RPS3, VIPAS39, RFXANK, TPH2, AMOTL1, AQP5, NSD1, HRAS, SAMHD1, CSF1R, EGFL7, ZNF665, SPDEF, RHO, CAV1, TAF4B, FOXP3, EFNA3, PAEP, TTN, CASP8, RNASEH2A, EPAS1, MAP3K1, WNT5A, TIMP1, PRKACA, MIA, KDM1A, GNA15, CEBPD, PTP4A1, PCBD1, CDX1, TEAD3, CLDN6, HLX, HEPH, FZD5, FOXO3, CREM, SMAD4, IL11, ELSPBP1, IL6, GATA4, JAG1, HDAC6, SIN3B, MRTFA, TGFB3, SMARCA4, VEGFA, HOXA5, MYD88, RELB, UBA1, CAMK4, HNF1B, RASSF8, GFAP, EPHA4, ARNT2, MLLT11, NPHS2, UFD1, PLK1, SOX3, MARCHF3, IL4, REL, IGF2BP3, F2R, NCOA3, SERPINC1, B2M, PLAG1, IRF2, IL25, PPARG, IRF3, ATF3, CGA, FOXO4, LPAR3, RGS2, IKZF1, SPRY1, LTBP4, IGF2BP1, CSTB, NOCT, NFKB1, LGALS3, KITLG, ARRB1, COLQ, SUMO2, ERBB2, ARF4, BRAF, PCBP1, NAPRT, SLC8A1, CX3CL1, TRIM24, IL13, BCL2L12, TIMP2, CXCL12, SFTPD, SERPINF1, TGFA, IL9R, RACGAP1, MECOM, TP63, S1PR3, ZBTB16, LEPR, KHDRBS1, HNRNPR, ITK, CSF2, UXT, CD5, EPB42, RUNX2, IFNA4, MARK2, OGA, ATM, TFAP2A, HMG20A, SGTA, NAB1, PFKP, LDB1, PI3, EPO, ADGRG1, ID3, CD38, ACTB, MBNL3, BMP4, AHCY, TET2, EFNA4, SRF, COL18A1, HAND1, IL9, F7, HGF, POU5F1, NR4A1, MEF2D, TNFSF11, MRTFB, STAT5A, POU2F1, SIRT2, TCF3, ZNF708, RAF1, CEBPE, PAF1, DLC1, FOSB, NR1I3, AZGP1, FGF1, EFNA5, BDKRB2, KLF11, NOTCH1, RIMS2, NCOR1, ADRM1, GRB2, NELFCD, TP73, TRAF3IP2, NUPR1, SOAT1, BAX, ZNF85, WWOX, JAK1, MADD, TGFB2, VHL, APOE, YARS1, KLF2, PPARA, ERCC1, ABL1, NCSTN, NKX2-1, IL4R, SP110, EZH2, MBD5, LEPROTL1, NQO1, DLL4, CTNNB1, IGFBP1, KRT8, PARP1, LGALS1, SPRY2, FAM168A, ETS1, TRAF6, TWIST1, PRKCI, EFNA2, IRF5, KPNA2, INHBC, AGPAT1, ECE1, CLK4, LIMS2, GPER1, NSD2, CCN5, SETD2, HABP2, BCL2L1, NPM1, CACNA1C, IL3, PBK, HOXA9, PPP2R5C, IGF2, MMP1, IKBKB, MACROD1, TMPO, PTGER4, LMNB1, YAP1, STK4, SMARCA2, GRB10, NUP98, IFIH1, NFATC3, RELA, TP53INP1, VIP, SLC3A2, DRD2, CTCF, IFNAR1, ARHGAP31, MLLT3, CISH, LGALS12, RXRB, FN1, CEBPB, ANXA5, SLC13A1, SMARCA1, CST5, TNFRSF10A, IKBKG, RTN4, HOXA3, SUMO3, GCLM, TFAP4, TWIST2, PTX3, ZMIZ2, AP1M1, FCGR1A, TNFRSF1A, STK3, MIF, TNF, SAFB2, IL17A, CDK19, TLR3, PTH, RBM5, YWHAB, JUN, IER3, NLRC5, TNFSF10, HRG, PSAP, VCP, HOXC8, SENP6, ZMPSTE24, NR5A2, CFL1, MEF2A, CELA1, DGKE, GLI1, HOXA10, ZEB2, ITGB1
Column: elife-67776-fig2-data3.xls-DBA_duct_cluster_4_vs_all-2000-2020_QIAGEN_All_rights_reserved
Caption: pancreas (Figure 2A–D, Figure 1—figure supplement 1D, E, Scheme 1, and Figure 2—source data 1–**3**)  Ingenuity pathways analysis upstream regulator analysis results for all DBA+ duct clusters

Paper: PMC8184217 (part 1 of 4)
